Paper: PMC5673914
Gene lists read by software from the paper's tables and supplementary files (Rummagene). Names were converted to human gene symbols, whatever the organism studied; row order is not kept.

Column: CAM4-6-2713-s004.docx-0-Symbol
Caption: cancer biomarkers. Twenty‐four differential proteins in this experiment were identified as cancer biomarkers (Table **S3**)  Table S3. Cancer biomarkers annotated in the IPA database  Click here for additional data file
Genes (24): ALPL ANTXR1 ANXA1 APOE AZGP1 B2M COL1A1 CP CSF1 CSTB CTSC EGF EZR FABP7 GSTO1 ICAM1 LCN2 LGALS1 LGALS3BP LRP2 PRDX5 RBP1 TXN VCAM1
